Paper: PMC6980868
Gene lists read by software from the paper's tables and supplementary files (Rummagene). Names were converted to human gene symbols, whatever the organism studied; row order is not kept.

Column: SDTYAE-000007-014701_1.nxml--
Caption: the year they were held. Numbers within the circles correspond to Tables II and **III**  Cryo-EM community challenge activitiesC1C2C3C4C5C6
Genes (5): C4A C6 C5 C2 C3
